Paper: PMC7614665
Source: Rummagene, which extracts columns of genes from supplementary tables. Genes are given as human symbols even where the study used another organism, and not in the table's order.

Column: EMS176309-supplement-Supplementary_tables_2__4__5__and_7.xlsx-Supplemental_Table_7-Unnamed_1
Caption: 25-48% reduction in platelet count (p<0.005) compared to control (wild-type; WT) animals (fig.1A and **Supplemental Table 1**)
Genes (26): AGBL1 AGTPBP1 CPA3 CPB1 CPE CPEB1 CPEB2 CPEB3 CPEB4 CPSF1 CPSF2 CPSF3 CPSF4 CPSF6 INTS11 KATNA1 KATNAL1 KATNB1 SPAST TTLL1 TTLL11 TTLL2 TTLL3 TTLL4 TTLL5 TTLL7
